Paper: PMC4233036
Source: Rummagene, which extracts columns of genes from supplementary tables. Genes are given as human symbols even where the study used another organism, and not in the table's order.

Column: 12885_2014_4994_MOESM2_ESM.xlsx-Sheet1-Top_genes_in_PC-3_cells
Caption: top 10 genes identifiable by RNA-seq were filtered and are listed in Additional file **2**  Additional file 2: Table S1: Top 10 known genes with highest basal expression in the LNCaP versus PC-3 cells. (XLSX 10 KB)
Genes (9): SLC38A2, NRP1, HAS3, ASNS, ACTN1, SLC20A1, PPIF, ACTG1, SHMT2

Column: 12885_2014_4994_MOESM2_ESM.xlsx-Sheet1-Top_genes_in_LNCaP_Cells
Genes (10): MXI1, INSIG1, P4HA1, FRK, ZNF395, PDK1, NDRG1, NFE2L3, EFNA3, MT1G
